Paper: PMC7653997
Gene lists read by software from the paper's tables and supplementary files (Rummagene). Names were converted to human gene symbols, whatever the organism studied; row order is not kept.

Column: 12711_2020_585_MOESM3_ESM.xlsx-RFI-gene-AWM-Unnamed_2
Caption: All the genes retained after the AWM analyses are in Tables S1, S2 and S**3**  Additional file 3: Table S1. List of genes retained after the AWM analysis with RFI as key phenotype. Table S2. List of genes retained after the AWM analysis with RG as key phenotype. Table S3. List of genes retained after the AWM analysis with FE as key phenotype
Genes (520): ABCA13 ABLIM2 ABTB3 ACCSL ACIN1 ACTN3 ACTRT2 ADAM12 ADCY2 ADCY8 ADGRA2 ADGRB3 ADK AFF1 AGFG2 ALCAM ANK1 ANKMY2 AP1S3 ARHGAP15 ARHGAP24 ARHGAP28 ARHGEF10L ARHGEF3 ARL8B ARNT2 ASIP ATF6B ATF7IP2 ATL2 ATOSB ATP10B BACE2 BCAS1 BCAS3 BCL11A BCL2L12 BECN2 BMAL2 BMP3 BTC BZW2 CACNA1E CACNA1G CACNB2 CADPS CALM3 CAPN7 CARMIL1 CAST CASZ1 CCDC61 CCIN CCN6 CCSER1 CD44 CD8B CD96 CDCP2 CDH12 CDH19 CDK6 CELF1 CENPW CEP135 CERS6 CFAP184 CFAP61 CGN CHAMP1 CHAT CHD7 CHRNA6 CILP CLPX CLSTN2 CLTA CNNM4 CNTLN CNTN3 CNTNAP4 COG3 COG7 COL12A1 COL14A1 COPB2 CPE CPED1 CPQ CPT1C CRIM1 CRTAP CSGALNACT1 CSMD1 CST11 CTIF CTNNA2 CTSF CWF19L2 CYB5R5 CYTH2 DAB2IP DAW1 DDHD1 DDX25 DGKI DLG5 DLGAP1 DNAH7 DNAI4 DNAJB5 DOK6 DPT DRC11 DSCAM DSP DUSP26 DUSP8 DYNLT5 E2F3 EBF1 EFCAB6 EFR3B EIF3G ELAC2 ELL ELMOD2 ELOVL5 EMP3 ENTHD1 ENTPD8 EPB41L4A EPS8L2 ERAP2 ERCC6 ERGIC3 ERI3 ERN1 ESRRG EVA1B EVA1C EVC EVC2 EXO1 EXOC1 F2RL2 FAM114A2 FAM221B FANCG FARP1 FAT3 FBXW7 FCMR FEZ2 FHIP1A FHIT FKBPL FLNB FMO2 FNTB FOXA3 FUT2 GABBR2 GALNT10 GALNT14 GALNT17 GALNT3 GALNTL6 GATB GCNT1 GFPT2 GGTA1 GINS4 GLIPR2 GNE GOLGA7 GPHRA GPLD1 GPR151 GRM5 GRPEL1 GRWD1 GSTA1 GUCY1A2 GUCY2C HACD3 HCRTR2 HDAC4 HES5 HINT2 HIPK2 HIVEP2 HNRNPC HOOK3 HP HSD17B14 HTT HYCC1 IARS2 IGF2BP3 IKZF2 IL12RB2 IL17A IL17B IL17F IL20RB IL24 INSC INSL5 INSR INTS14 IPO8 IQGAP2 IRF3 ITGA9 ITPRID1 ITSN1 JADE1 JAKMIP2 KCNH1 KCNH8 KCNIP4 KCNJ14 KCTD10 KDM7A KIAA1217 KIAA2012 KITLG KLHL21 KLHL6 KMO KMT5B KNDC1 KNTC1 KPNA6 KRT24 KSR1 L3MBTL3 LAMC3 LARP6 LDB2 LIX1 LNPEP LONRF1 LPO LRAT LRBA LRP8 LRRC2 LRRC27 LRRC63 LRRC7 LYPD6B MAN1C1 MAN2A1 MAPK10 MAST2 MBOAT7 MCF2L MCM3 MEIS2 MFAP3 MFSD6 MMP13 MMP16 MMP20 MMP27 MMP8 MMRN2 MND1 MNMIP1 MPP7 MROH7 MRPL37 MRPS5 MSI2 MSTN MTCL1 MYCBP2 MYH4 MYLK4 MYO1H MYO3A MYO5C NALCN NALF1 NCAPH NCK2 NDUFAF2 NEMP2 NEO1 NLRP12 NOVA2 NOX3 NOXA1 NPR2 NR3C2 NTN5 NXPH2 NYAP2 ODAD1 OGDHL ONECUT2 OR52D1 OR56B4 OR5AU1 OTOA OXNAD1 P2RY11 PADI3 PALMD PANK4 PARD3 PARG PARP12 PARP6 PAX5 PCBP3 PCCA PCDH15 PCDH7 PCDH8 PCGF3 PCSK1 PCSK2 PDE1C PDZK1 PDZRN3 PEX14 PEX7 PHACTR1 PHACTR3 PHF24 PHRF1 PIAS2 PIGN PIGO PLCB1 PLCB4 PLCH2 PLD5 PLEKHA4 PLIN3 PLXNA4 POFUT3 POMC POMT1 POR PPAN PPARGC1A PPFIA2 PPP2R2B PRKG1 PRMT1 PROM2 PRRC2B PSD4 PSIP1 PSMD1 PSPH PTPN20 PTPRG PTPRM PTPRZ1 PUM1 PYGB RAB11FIP1 RAB28 RAB30 RAB38 RAB6B RASA2 RASGEF1C RAVER2 RBP1 RBP2 RBPJL RBPMS RECK REG4 RELCH RFX8 RGS21 RGS8 RGSL1 RIMS1 RIN2 RNASE13 RNASE6 RNF122 RNF130 RNF157 RNF19B RNF220 RPGRIP1 RPS6KC1 RSPO4 SACK1F SAMM50 SCAF1 SCD5 SCEL SCLT1 SCN1A SCN2A SENP6 SERPINB8 SFRP1 SGIP1 SH2D4A SH3BP5 SH3GL2 SIDT1 SLC1A4 SLC26A7 SLC35F4 SLC39A12 SLC3A2 SLC7A11 SLC8A1 SLC8A2 SLCO3A1 SLU7 SMARCA4 SNAPC3 SNTB1 SNX7 SORCS3 SPAG17 SPAG8 SPHKAP SPINK5 SPRTN SPTLC3 SRPRB SSBP3 ST8SIA1 ST8SIA5 STK40 STMN1 STMN2 STOML2 STRBP STRIP1 STX16 STXBP6 SULT2A1 SULT6B1 SUSD4 SYMPK SYT10 TADA2B TBCK TBXAS1 TCERG1 TCF7L2 TENM3 TET1 TEX2 TFAM TFAP2D TFEB THRAP3 THRB TIAM1 TM9SF2 TMC4 TMED10 TMEFF2 TMEM132B TMEM143 TNKS TNXB TPK1 TPPP2 TPRG1 TRERF1 TRIM2 TRIM34 TSNARE1 TSPAN11 TSPAN9 TTC21B TTC4 TUSC3 TXNL4B UBQLN3 UBQLNL UCN3 UCP1 UHRF1 UNC13B UNC5D USH2A USP24 UTRN VCP VEPH1 VIT VPS4B VTI1A WASHC5 WDFY1 WDFY4 WDR27 WDR47 WDR64 WWOX XRCC1 ZBED2 ZBTB48 ZDHHC24 ZFHX4 ZNF114 ZNF184 ZNF2 ZNF407 ZNF423 ZNF521 ZNF614

Column: 12711_2020_585_MOESM3_ESM.xlsx-RG-gene-AWM-Unnamed_2
Genes (355): ACIN1 ACTRT2 ADAM12 ADCY8 ADGRA2 ADK AFM AGGF1 AK8 AKR1C4 ALCAM ANKMY2 ANKRD50 ARHGAP15 ARHGAP17 ARHGEF3 ARPP21 ASIC2 ATF6B ATP10A ATP8B4 ATP9A BACE2 BCAS1 BCAS3 BMP3 BTC BZW2 CACHD1 CACNA1E CACNB2 CADPS CALM3 CAPN7 CARMIL1 CATSPERE CBLL1 CCSER1 CD3E CD44 CDC42BPA CDCP2 CDH12 CERS6 CFAP299 CFAP61 CFAP69 CGN CHD1L CHD7 CHRNA6 CILP CLPX CLSTN2 CNKSR3 CNTLN CNTN3 CNTN6 COG3 COG7 COL12A1 COL14A1 COPB2 CPED1 CRTAP CSMD1 CST11 CTIF CTNNA2 CTNNA3 CWF19L2 CYB5R5 DAB2IP DCTN6 DDHD1 DDX10 DDX25 DENND4C DEPDC5 DLC1 DLG5 DLGAP1 DNAI4 DNM2 DOCK1 DSCAM DUSP26 DYNLT5 E2F3 EFCAB6 EGFR EIF3G ELAC2 ELL EMP3 ERAP2 ERI3 ESRRG EVA1C F2RL2 FAM170A FARP1 FAT3 FBXO8 FBXW7 FHIP1A FHIT FLNB FOXF2 FREM1 GAD2 GALNT14 GALNT17 GALNT3 GAS7 GATB GGTA1 GMDS GPR151 GRM5 GRPEL1 GSTA1 GUCY1A2 GUCY2C HACD3 HDAC4 HES5 HIBADH HOOK3 HYCC1 HYLS1 IGF2BP3 IL12RB2 INSL5 INSR INTS14 IQGAP2 ITGA9 ITPRID1 ITSN1 KAT6B KCNC4 KCNH1 KCNH8 KCTD10 KIAA1217 KMT5B KNTC1 KPNA6 L3MBTL3 LAMC3 LDB2 LDLR LIX1 LONRF1 LRP8 LRRC27 LRRC63 LYPD6B MALRD1 MAML2 MAN2A1 MAP6 MAPK10 MAST2 MBOAT4 MCM3 MMP13 MPP7 MROH7 MRPL37 MRPS5 MSI2 MTCL1 MTHFD2L MYCBP2 MYH2 MYH3 MYH4 MYO1H MYO5B NAV3 NCK2 NCOR2 NDST3 NEO1 NLRP12 NMBR NOS1AP NOVA2 NOX3 NXPH2 OGDHL ONECUT2 OR1J1 OR1J2 OR52D1 OR56B4 OR5AU1 OTOA OVCH2 OXNAD1 P2RY11 PALMD PANK4 PARM1 PCCA PCDH7 PCDH8 PCGF3 PCSK1 PCSK2 PCSK7 PDE1C PDZRN3 PEX7 PHACTR3 PIGN PLCB1 PLCB4 PLD5 PLPP7 PLXNC1 POFUT3 POGZ POMT1 POU6F2 PPAN PRKACB PRKG1 PRRC2B PSMD1 PSPH PTCHD4 PTPRG PTPRM PTPRZ1 PUS3 PYGB RAB11FIP1 RAB38 RAB6B RABGAP1 RABGAP1L RAPGEF1 RASA2 RASGEF1C RASSF6 RAVER2 RBMS1 RBP1 RBP2 RBPMS RCSD1 REG4 RELCH RGS8 RGSL1 RIN2 RNF157 RNF19B RNF214 RNF220 RPS6KC1 RSRC1 RUNX3 RYR2 SACK1F SAMM50 SCD5 SCN1A SCN2A SCN8A SERPINB8 SERPINE2 SFRP1 SGIP1 SGTA SH3BP5 SH3GL2 SLC24A3 SLC26A7 SLC35F4 SLC5A1 SLC7A8 SLCO3A1 SMARCA4 SNX7 SPACA9 SPATA46 SRPRB SSBP3 ST6GAL2 STMN2 STRBP STRIP1 STX16 STX18 STXBP6 SULT2A1 SV2C SYNDIG1 TADA2B TCERG1 TENM3 TET1 TEX2 TFAM TFAP2D TFEB THBS4 TIAM1 TLCD3A TLN2 TM9SF2 TMED10 TMEM132B TMEM143 TNKS TPRG1 TRIM2 TRIM34 TTC21B TTC28 TTC4 TYW1 UBE3B UBQLN3 UBQLNL UCN3 UHRF1 USH2A USP24 VEPH1 VSTM4 VTA1 WAPL WASHC5 WDFY4 WDR27 WDR47 WTIP WWP2 XRCC1 XRN2 ZFHX4 ZNF184 ZNF239 ZNF32 ZNF322 ZNF407 ZNF423 ZNF462 ZNF555 ZNF614

Column: 12711_2020_585_MOESM3_ESM.xlsx-FE-gene-AWM-Unnamed_2
Genes (475): ABTB3 ACIN1 ACSBG2 ACSS3 ACTN3 ACTRT2 ADAM12 ADCY2 ADCY8 ADGRA2 ADGRB3 ADGRD1 ADGRF5 ADK ADRB3 AGPAT5 ALCAM ANK1 ANKMY2 ARHGAP10 ARHGAP15 ARHGAP26 ARHGEF3 ARL4C ASIP ATF6B ATL2 ATL3 ATOSB ATP5F1A B3GNT3 BACE2 BCAS1 BCAS3 BCL2 BCL2L12 BMAL2 BMP3 BMPR1A BTC BZW2 CACNA1E CACNB2 CADPS CALM3 CAPN7 CARMIL1 CBY3 CCDC60 CCDC61 CCSER1 CD44 CDCP2 CDH12 CDH13 CDK6 CDKAL1 CDKL1 CERS6 CFAP263 CFAP61 CGN CHAMP1 CHD7 CHRNA6 CILP CLPX CLSTN2 CNDP1 CNGB1 CNOT10 CNOT6 CNTLN CNTN3 CNTNAP4 COG3 COG7 COL12A1 COL14A1 COMMD7 COPB2 CPED1 CPQ CPT1C CRISP1 CRTAP CSGALNACT1 CSMD1 CSMD3 CST11 CTIF CTNNA2 CTSC CTSF CWF19L2 CYB5R5 DAAM2 DAB2IP DDAH1 DDHD1 DDX25 DEPDC5 DGKI DHX8 DIPK1C DIS3L2 DLG5 DLGAP1 DNAI4 DNAJB5 DOK6 DSCAM DUSP26 DYNLT5 E2F3 EFCAB6 EGFLAM EIF3G EIF4EBP1 ELAC2 ELL ELMOD2 ELSPBP1 EMP3 ERAP2 ERGIC3 ERH ERI3 ESRRG EVA1B EVA1C EVC EXD3 F2RL2 FAM114A2 FAM149A FAM216B FAM221B FANCG FARP1 FAT3 FBXW7 FHIP1A FHIT FLNB FMO2 FNBP1 FOXA3 FYRD1 GABBR2 GADL1 GALNT10 GALNT14 GALNT16 GALNT17 GALNT18 GALNT3 GALNT9 GALNTL6 GATB GGTA1 GINS4 GLRA1 GNE GOT1L1 GPHRA GPR151 GRM5 GRPEL1 GSTA1 GSTA5 GUCY1A2 GUCY2C HACD3 HDAC4 HES5 HINT2 HMGCLL1 HOOK3 HPGD HS3ST1 HS3ST5 HSD17B14 HSF5 HSPB8 HYCC1 IFT52 IGF2BP3 IKZF2 IL12RB2 IL20RB INSL5 INSR INTS14 IQGAP2 IRF3 ITGA9 ITPRID1 ITSN1 KCNH1 KCNH8 KCTD10 KIAA0825 KIAA1217 KIF19 KMT5B KNDC1 KNTC1 KPNA6 L3MBTL3 LAMC3 LARP6 LDB2 LIFR LIX1 LONRF1 LPO LRP8 LRRC27 LRRC63 LYPD6B LYRM4 LYRM9 MAN1C1 MAN2A1 MAP2 MAP2K6 MAP3K3 MAP4K5 MAPK10 MAST2 MBTD1 MCM3 ME3 MFAP3 MFSD6 MIS18BP1 MMP13 MMRN2 MNMIP1 MOCS1 MPP7 MROH7 MRPL37 MRPS5 MSI2 MSTN MTCL1 MTHFD2L MYBL2 MYCBP2 MYH4 MYLK4 MYO1D MYO1H NAV2 NCK2 NCOR2 NEK9 NEO1 NIBAN1 NLRP12 NOVA2 NOX3 NXPH2 ODAD1 OGDHL ONECUT2 OR52D1 OR56B4 OR5AU1 OTOA OXNAD1 P2RY11 PAK1 PALMD PANK4 PANX3 PARD3 PARP6 PARS2 PAX2 PCBP3 PCCA PCDH7 PCDH8 PCGF3 PCSK1 PCSK2 PDE1C PDZK1 PDZRN3 PEX7 PFKFB3 PHACTR3 PHF24 PIAS2 PIGN PIGO PITPNM2 PLCB1 PLCB4 PLD5 PLEKHA4 PLPPR1 PNPLA8 POFUT3 POLD1 POMT1 POR PPAN PPARGC1A PPFIA2 PPP2R2B PRKG1 PRMT1 PROM2 PRRC2B PRSS23 PSMD1 PSPH PTGES PTPN1 PTPRD PTPRG PTPRM PTPRZ1 PYGB PYGM RAB11FIP1 RAB38 RAB3C RAB6B RALYL RASA2 RASGEF1C RASGRP2 RAVER2 RBFOX3 RBMS1 RBP1 RBP2 RBPMS REG4 RELCH RET RFX8 RGS8 RGSL1 RIMS1 RIN2 RNF122 RNF130 RNF157 RNF175 RNF19B RNF220 ROBO2 RORA RPS6KC1 RSPO4 RTN3 RUNDC3A SACK1F SAMM50 SBSPON SCAF1 SCD5 SCN1A SCN2A SERPINB8 SFRP1 SGIP1 SGK2 SH2D4A SH3BP5 SH3GL2 SLC10A7 SLC25A39 SLC26A7 SLC35F4 SLC39A9 SLC40A1 SLC4A4 SLC7A11 SLC9A9 SLCO3A1 SMARCA4 SNTB1 SNX7 SNX9 SPATA3 SRPRB SSBP3 ST8SIA1 ST8SIA5 STK40 STMN2 STOML2 STRIP1 STX16 STXBP6 SULT2A1 SULT6B1 SYCP2L SYMPK SYT3 TADA2B TCERG1 TENM3 TET1 TEX2 TFAM TFAP2D TFEB TGM1 THRAP3 TIAM1 TLN2 TLR2 TLR3 TM9SF2 TMCO1 TMED10 TMEFF2 TMEM132B TMEM135 TMEM143 TMEM52B TNFRSF11A TNRC6B TNXB TPK1 TPRG1 TRIM2 TRIM34 TSNARE1 TTC21B TTC22 TTC29 TTC4 TUSC3 TWIST2 UBQLN3 UBQLNL UCN3 UCP1 UHRF1 UNC13B USH2A USP20 USP24 UTRN VCP VEPH1 VPS13C VPS4B VTI1A WAPL WASHC5 WDFY4 WDR27 WDR47 WRNIP1 WWP2 XRCC1 ZBTB14 ZDHHC24 ZFHX4 ZNF114 ZNF184 ZNF2 ZNF407 ZNF423 ZNF614

Column: 12711_2020_Article_585.nxml--Gene_symbol
Caption: traits, the Manhattan plots from the GWAS are in Figure S1 [see Additional file **2**]  Genes associated with SNPs from the 100 SNPs with the lowest p-value for each feed efficiency traitCAPN7SH3BP5INSL5TCTEX1D1ENSBTAG00000030623MROH7GUCY2CSAMM50SLC35F4SULT6B1NCK2UBQLNLMMP13CACNA1ETRIM2KNTC1LOC514658ENSBTAG00000040054GADL1ZNF407RBPMSCHAT
Genes (19): CACNA1E CAPN7 CHAT DYNLT5 GADL1 GUCY2C INSL5 KNTC1 MMP13 MROH7 NCK2 RBPMS SAMM50 SH3BP5 SLC35F4 SULT6B1 TRIM2 UBQLNL ZNF407
